Paper: PMC8381737 (part 2 of 2)
Gene lists read by software from the paper's tables and supplementary files (Rummagene). Names were converted to human gene symbols, whatever the organism studied; row order is not kept.

Column: Data_Sheet_1.xlsx-Table_S8-Unnamed_44
Caption: driven genes and 69 suppressors genes, 4 were overlapped were retrieved and provided in **Supplementary Table 1**  Click here for additional data file
Genes (5): CDKN3, CHI3L2, HLA-DQB2, MAGEA6, S100P

Column: Data_Sheet_1.xlsx-Table_S8-Unnamed_45
Caption: driven genes and 69 suppressors genes, 4 were overlapped were retrieved and provided in **Supplementary Table 1**  Click here for additional data file
Genes (5): BMAL2, CPS1, CRTAC1, RRAD, RTN4RL1

Column: Data_Sheet_1.xlsx-Table_S8-Unnamed_47
Caption: driven genes and 69 suppressors genes, 4 were overlapped were retrieved and provided in **Supplementary Table 1**  Click here for additional data file
Genes (6): CAPS, CEACAM8, CHL1, FLRT3, TMEM158, UPK1B

Column: Data_Sheet_1.xlsx-Table_S8-Unnamed_48
Caption: driven genes and 69 suppressors genes, 4 were overlapped were retrieved and provided in **Supplementary Table 1**  Click here for additional data file
Genes (6): APOL1, CLIC6, CX3CR1, ORM1, PPP2R2C, TUBB3

Column: Data_Sheet_1.xlsx-Table_S8-Unnamed_49
Caption: driven genes and 69 suppressors genes, 4 were overlapped were retrieved and provided in **Supplementary Table 1**  Click here for additional data file
Genes (6): ANGPT2, CD19, CD207, CENPA, MYOC, PADI3

Column: Data_Sheet_1.xlsx-Table_S8-Unnamed_50
Caption: driven genes and 69 suppressors genes, 4 were overlapped were retrieved and provided in **Supplementary Table 1**  Click here for additional data file
Genes (5): AK4, CXCL3, GNG4, GRAMD2A, SPINK2

Column: Data_Sheet_1.xlsx-Table_S8-Unnamed_51
Caption: driven genes and 69 suppressors genes, 4 were overlapped were retrieved and provided in **Supplementary Table 1**  Click here for additional data file
Genes (6): ABCA3, AKAP12, CDC20, CXCL5, PACRG, SLC27A3

Column: Data_Sheet_1.xlsx-Table_S8-Unnamed_52
Caption: driven genes and 69 suppressors genes, 4 were overlapped were retrieved and provided in **Supplementary Table 1**  Click here for additional data file
Genes (5): CACHD1, FAM184A, MMP12, PLOD2, TNS4

Column: Data_Sheet_1.xlsx-Table_S8-Unnamed_53
Caption: driven genes and 69 suppressors genes, 4 were overlapped were retrieved and provided in **Supplementary Table 1**  Click here for additional data file
Genes (6): HLA-DRB5, LAMP3, MELK, PPP1R1B, SPOCK1, UBE2C

Column: Data_Sheet_1.xlsx-Table_S8-Unnamed_54
Caption: driven genes and 69 suppressors genes, 4 were overlapped were retrieved and provided in **Supplementary Table 1**  Click here for additional data file
Genes (5): ABCA4, AK1, FCGBP, IGF2BP3, SERPINA3

Column: Data_Sheet_1.xlsx-Table_S8-Unnamed_55
Caption: driven genes and 69 suppressors genes, 4 were overlapped were retrieved and provided in **Supplementary Table 1**  Click here for additional data file
Genes (6): ATP1A2, BIRC3, FAM149A, FHL1, HJURP, SLC7A11

Column: Data_Sheet_1.xlsx-Table_S8-Unnamed_56
Caption: driven genes and 69 suppressors genes, 4 were overlapped were retrieved and provided in **Supplementary Table 1**  Click here for additional data file
Genes (6): AMY2B, DEPDC1B, KIAA0319, MUC4, SOSTDC1, TPPP3

Column: Data_Sheet_1.xlsx-Table_S8-Unnamed_57
Caption: driven genes and 69 suppressors genes, 4 were overlapped were retrieved and provided in **Supplementary Table 1**  Click here for additional data file
Genes (6): CXCL5, EFCC1, LAMC2, NRXN3, PI3, SNTN

Column: Data_Sheet_1.xlsx-Table_S8-Unnamed_58
Caption: driven genes and 69 suppressors genes, 4 were overlapped were retrieved and provided in **Supplementary Table 1**  Click here for additional data file
Genes (5): ALKAL2, ANKDD1B, INPP4B, PLLP, UCK2

Column: Data_Sheet_1.xlsx-Table_S8-Unnamed_59
Caption: driven genes and 69 suppressors genes, 4 were overlapped were retrieved and provided in **Supplementary Table 1**  Click here for additional data file
Genes (5): FCGBP, IL1R2, PRSS3, RARRES1, SCN4B

Column: Data_Sheet_1.xlsx-Table_S8-Unnamed_60
Caption: driven genes and 69 suppressors genes, 4 were overlapped were retrieved and provided in **Supplementary Table 1**  Click here for additional data file
Genes (5): CD109, GPC3, TNFAIP6, TPPP, TWIST1

Column: Data_Sheet_1.xlsx-Table_S8-Unnamed_61
Caption: driven genes and 69 suppressors genes, 4 were overlapped were retrieved and provided in **Supplementary Table 1**  Click here for additional data file
Genes (5): ASCL1, CDCA3, ENTREP1, LY6K, NUDT2

Column: Data_Sheet_1.xlsx-Table_S8-Unnamed_62
Caption: driven genes and 69 suppressors genes, 4 were overlapped were retrieved and provided in **Supplementary Table 1**  Click here for additional data file
Genes (6): FGB, HSD17B13, ITIH2, PTHLH, RRM2, TSPAN7

Column: Data_Sheet_1.xlsx-Table_S8-Unnamed_63
Caption: driven genes and 69 suppressors genes, 4 were overlapped were retrieved and provided in **Supplementary Table 1**  Click here for additional data file
Genes (6): CDKL2, DEPDC1, GGT6, LPCAT1, PDK1, STC2

Column: Data_Sheet_1.xlsx-Table_S8-Unnamed_64
Caption: driven genes and 69 suppressors genes, 4 were overlapped were retrieved and provided in **Supplementary Table 1**  Click here for additional data file
Genes (6): CA9, CFAP90, GALNT14, S100A12, TMEM100, ZBTB16

Column: Data_Sheet_1.xlsx-Table_S8-Unnamed_65
Caption: driven genes and 69 suppressors genes, 4 were overlapped were retrieved and provided in **Supplementary Table 1**  Click here for additional data file
Genes (6): C11orf86, COL4A3, PCSK2, PLLP, RAD51AP1, SLC15A1

Column: Data_Sheet_1.xlsx-Table_S8-Unnamed_66
Caption: driven genes and 69 suppressors genes, 4 were overlapped were retrieved and provided in **Supplementary Table 1**  Click here for additional data file
Genes (5): CPM, CTSV, ELAPOR1, KCND2, RAP1GAP

Column: Data_Sheet_1.xlsx-Table_S8-Unnamed_67
Caption: driven genes and 69 suppressors genes, 4 were overlapped were retrieved and provided in **Supplementary Table 1**  Click here for additional data file
Genes (5): ADH1B, C11orf16, COL12A1, COL21A1, PMAIP1

Column: Data_Sheet_1.xlsx-Table_S8-Unnamed_68
Caption: driven genes and 69 suppressors genes, 4 were overlapped were retrieved and provided in **Supplementary Table 1**  Click here for additional data file
Genes (5): BMAL2, FOSB, MMP12, TESMIN, TM7SF2

Column: Data_Sheet_1.xlsx-Table_S8-Unnamed_69
Caption: driven genes and 69 suppressors genes, 4 were overlapped were retrieved and provided in **Supplementary Table 1**  Click here for additional data file
Genes (5): ACKR1, CA12, PITX1, SLC7A10, VEGFC

Column: Data_Sheet_1.xlsx-Table_S8-Unnamed_70
Caption: driven genes and 69 suppressors genes, 4 were overlapped were retrieved and provided in **Supplementary Table 1**  Click here for additional data file
Genes (5): ABCA3, ADGRF4, AHNAK2, HTR1D, MALL

Column: Data_Sheet_1.xlsx-Table_S8-Unnamed_71
Caption: driven genes and 69 suppressors genes, 4 were overlapped were retrieved and provided in **Supplementary Table 1**  Click here for additional data file
Genes (5): CDHR3, CHIT1, DIO2, LRRN3, SCEL

Column: Data_Sheet_1.xlsx-Table_S8-Unnamed_72
Caption: driven genes and 69 suppressors genes, 4 were overlapped were retrieved and provided in **Supplementary Table 1**  Click here for additional data file
Genes (5): ADGRF5, CSAG1, CXCL8, HOPX, MUC5B

Column: Data_Sheet_1.xlsx-Table_S8-Unnamed_73
Caption: driven genes and 69 suppressors genes, 4 were overlapped were retrieved and provided in **Supplementary Table 1**  Click here for additional data file
Genes (5): DKK1, KLK11, PKP2, PLA2G10, SAXO4

Column: Data_Sheet_1.xlsx-Table_S8-Unnamed_74
Caption: driven genes and 69 suppressors genes, 4 were overlapped were retrieved and provided in **Supplementary Table 1**  Click here for additional data file
Genes (6): AHNAK2, AQP9, B3GALT2, CHIT1, DNALI1, NUF2

Column: Data_Sheet_1.xlsx-Table_S8-Unnamed_75
Caption: driven genes and 69 suppressors genes, 4 were overlapped were retrieved and provided in **Supplementary Table 1**  Click here for additional data file
Genes (5): ABCA13, AURKB, DPP4, H2AC13, ZNF165

Column: Data_Sheet_1.xlsx-Table_S8-Unnamed_76
Caption: driven genes and 69 suppressors genes, 4 were overlapped were retrieved and provided in **Supplementary Table 1**  Click here for additional data file
Genes (6): AGTR2, CCL17, H2AC8, NCAPH, PIGR, PLOD2

Column: Data_Sheet_1.xlsx-Table_S8-Unnamed_77
Caption: driven genes and 69 suppressors genes, 4 were overlapped were retrieved and provided in **Supplementary Table 1**  Click here for additional data file
Genes (6): BIK, CCNB2, ENTREP1, FOXM1, NRGN, ODAD4

Column: Data_Sheet_1.xlsx-Table_S8-Unnamed_78
Caption: driven genes and 69 suppressors genes, 4 were overlapped were retrieved and provided in **Supplementary Table 1**  Click here for additional data file
Genes (6): AKR1B15, C1orf87, CDC6, GAMT, NR0B2, TMEM45A

Column: Data_Sheet_1.xlsx-Table_S8-Unnamed_79
Caption: driven genes and 69 suppressors genes, 4 were overlapped were retrieved and provided in **Supplementary Table 1**  Click here for additional data file
Genes (5): CCNA2, DUOXA1, HLA-DQB2, SLCO1B3, UNC13B

Column: Data_Sheet_1.xlsx-Table_S8-Unnamed_80
Caption: driven genes and 69 suppressors genes, 4 were overlapped were retrieved and provided in **Supplementary Table 1**  Click here for additional data file
Genes (6): AUNIP, BPIFB1, CDC45, GDF15, LOXL2, RHEX

Column: Data_Sheet_1.xlsx-Table_S8-Unnamed_81
Caption: driven genes and 69 suppressors genes, 4 were overlapped were retrieved and provided in **Supplementary Table 1**  Click here for additional data file
Genes (5): GJB5, KRT6B, LPL, PTPRH, ZNF750

Column: Data_Sheet_1.xlsx-Table_S8-Unnamed_82
Caption: driven genes and 69 suppressors genes, 4 were overlapped were retrieved and provided in **Supplementary Table 1**  Click here for additional data file
Genes (5): AQP4, ASPM, KCNJ15, MST1, NEK2

Column: Data_Sheet_1.xlsx-Table_S8-Unnamed_83
Caption: driven genes and 69 suppressors genes, 4 were overlapped were retrieved and provided in **Supplementary Table 1**  Click here for additional data file
Genes (6): CEP55, CPA3, FXYD1, HOXD1, MELTF, RPL39L

Column: Data_Sheet_1.xlsx-Table_S8-Unnamed_84
Caption: driven genes and 69 suppressors genes, 4 were overlapped were retrieved and provided in **Supplementary Table 1**  Click here for additional data file
Genes (6): ADAM12, CD1C, CP, LCT, MCEMP1, TFF1

Column: Data_Sheet_1.xlsx-Table_S8-Unnamed_85
Caption: driven genes and 69 suppressors genes, 4 were overlapped were retrieved and provided in **Supplementary Table 1**  Click here for additional data file
Genes (6): GBP1, GFRA3, SFTPA2, SKA1, SYT2, TMPRSS11E

Column: Data_Sheet_1.xlsx-Table_S8-Unnamed_86
Caption: driven genes and 69 suppressors genes, 4 were overlapped were retrieved and provided in **Supplementary Table 1**  Click here for additional data file
Genes (6): FAM107A, HTR1D, NKG7, P3H2, SKA3, TMPRSS2

Column: Data_Sheet_1.xlsx-Table_S8-Unnamed_87
Caption: driven genes and 69 suppressors genes, 4 were overlapped were retrieved and provided in **Supplementary Table 1**  Click here for additional data file
Genes (6): LYPD3, NDNF, PGM5, SLCO4A1, TMEM213, TROAP

Column: Data_Sheet_1.xlsx-Table_S8-Unnamed_88
Caption: driven genes and 69 suppressors genes, 4 were overlapped were retrieved and provided in **Supplementary Table 1**  Click here for additional data file
Genes (6): CEACAM4, GPR87, HOXA1, MYH11, PLA2G4F, TRIM31

Column: Data_Sheet_1.xlsx-Table_S8-Unnamed_89
Caption: driven genes and 69 suppressors genes, 4 were overlapped were retrieved and provided in **Supplementary Table 1**  Click here for additional data file
Genes (6): ADRB2, CAMK1D, GLB1L3, RRM2, SYT13, TCN1

Column: Data_Sheet_1.xlsx-Table_S8-Unnamed_90
Caption: driven genes and 69 suppressors genes, 4 were overlapped were retrieved and provided in **Supplementary Table 1**  Click here for additional data file
Genes (6): CGA, COL4A4, CPAMD8, CXCL5, NCAPG, SALL2

Column: Data_Sheet_1.xlsx-Table_S8-Unnamed_91
Caption: driven genes and 69 suppressors genes, 4 were overlapped were retrieved and provided in **Supplementary Table 1**  Click here for additional data file
Genes (5): CTSE, MANEA, PRR11, RASGRP2, WFDC2

Column: Data_Sheet_1.xlsx-Table_S8-Unnamed_92
Caption: driven genes and 69 suppressors genes, 4 were overlapped were retrieved and provided in **Supplementary Table 1**  Click here for additional data file
Genes (5): DKK1, DNASE1L3, GDA, PKP2, RAP1GAP

Column: Data_Sheet_1.xlsx-Table_S8-Unnamed_93
Caption: driven genes and 69 suppressors genes, 4 were overlapped were retrieved and provided in **Supplementary Table 1**  Click here for additional data file
Genes (6): CEMIP, CYP4X1, GGH, HOXB9, OMG, STXBP1

Column: Data_Sheet_1.xlsx-Table_S8-Unnamed_94
Caption: driven genes and 69 suppressors genes, 4 were overlapped were retrieved and provided in **Supplementary Table 1**  Click here for additional data file
Genes (5): ELAPOR1, FGF9, KIF4A, PBK, SPHK1

Column: Data_Sheet_1.xlsx-Table_S8-Unnamed_95
Caption: driven genes and 69 suppressors genes, 4 were overlapped were retrieved and provided in **Supplementary Table 1**  Click here for additional data file
Genes (6): CENPF, PARM1, PCDH7, SELENBP1, TMEM163, TMOD3

Column: Data_Sheet_1.xlsx-Table_S8-Unnamed_96
Caption: driven genes and 69 suppressors genes, 4 were overlapped were retrieved and provided in **Supplementary Table 1**  Click here for additional data file
Genes (5): ADH1C, ARHGAP11A, CDCA2, CDCA3, FOXA2

Column: Data_Sheet_1.xlsx-Table_S8-Unnamed_97
Caption: driven genes and 69 suppressors genes, 4 were overlapped were retrieved and provided in **Supplementary Table 1**  Click here for additional data file
Genes (5): ANXA10, CCDC170, IGF2BP3, KLK8, PON3

Column: Data_Sheet_1.xlsx-Table_S8-Unnamed_98
Caption: driven genes and 69 suppressors genes, 4 were overlapped were retrieved and provided in **Supplementary Table 1**  Click here for additional data file
Genes (5): CGREF1, CSGALNACT1, FAM216B, FMO5, S100A9

Column: Data_Sheet_1.xlsx-Table_S8-Unnamed_100
Caption: driven genes and 69 suppressors genes, 4 were overlapped were retrieved and provided in **Supplementary Table 1**  Click here for additional data file
Genes (6): APOD, CCNE1, CENPN, CRYBG2, GPIHBP1, SPAG6

Column: Data_Sheet_1.xlsx-Table_S8-Unnamed_101
Caption: driven genes and 69 suppressors genes, 4 were overlapped were retrieved and provided in **Supplementary Table 1**  Click here for additional data file
Genes (5): CPB2, CXCL11, E2F8, MKI67, PLA2G12B

Column: Data_Sheet_1.xlsx-Table_S8-Unnamed_102
Caption: driven genes and 69 suppressors genes, 4 were overlapped were retrieved and provided in **Supplementary Table 1**  Click here for additional data file
Genes (6): C1orf116, FAM81B, GPR87, PLA2G1B, POSTN, SPC25

Column: Data_Sheet_1.xlsx-Table_S8-Unnamed_103
Caption: driven genes and 69 suppressors genes, 4 were overlapped were retrieved and provided in **Supplementary Table 1**  Click here for additional data file
Genes (5): CLDN3, CTSV, KLF15, PSCA, SAMD9

Column: Data_Sheet_1.xlsx-Table_S8-Unnamed_104
Caption: driven genes and 69 suppressors genes, 4 were overlapped were retrieved and provided in **Supplementary Table 1**  Click here for additional data file
Genes (5): APOH, ASPM, SHCBP1, SPATA18, TPPP3

Column: Data_Sheet_1.xlsx-Table_S8-Unnamed_105
Caption: driven genes and 69 suppressors genes, 4 were overlapped were retrieved and provided in **Supplementary Table 1**  Click here for additional data file
Genes (6): CA3, CABCOCO1, CCNA2, FOXM1, LIF, ST3GAL5

Column: Data_Sheet_1.xlsx-Table_S8-Unnamed_106
Caption: driven genes and 69 suppressors genes, 4 were overlapped were retrieved and provided in **Supplementary Table 1**  Click here for additional data file
Genes (6): ACKR1, CADM1, CDCA8, FHOD3, NUDT1, SCN7A

Column: Data_Sheet_1.xlsx-Table_S8-Unnamed_107
Caption: driven genes and 69 suppressors genes, 4 were overlapped were retrieved and provided in **Supplementary Table 1**  Click here for additional data file
Genes (6): ALOX15B, CDCA5, HELLS, MFAP4, MMP3, PCP4L1

Column: Data_Sheet_1.xlsx-Table_S8-Unnamed_108
Caption: driven genes and 69 suppressors genes, 4 were overlapped were retrieved and provided in **Supplementary Table 1**  Click here for additional data file
Genes (6): KIF4A, MYBL2, NELL1, SEC14L6, SKA3, ZNF750

Column: Data_Sheet_1.xlsx-Table_S8-Unnamed_110
Caption: driven genes and 69 suppressors genes, 4 were overlapped were retrieved and provided in **Supplementary Table 1**  Click here for additional data file
Genes (5): CD1C, ESYT3, MUC16, TOX3, TTK

Column: Data_Sheet_1.xlsx-Table_S8-Unnamed_111
Caption: driven genes and 69 suppressors genes, 4 were overlapped were retrieved and provided in **Supplementary Table 1**  Click here for additional data file
Genes (6): ARTN, CD22, CLU, CXCL1, NAP1L2, TTK

Column: Data_Sheet_1.xlsx-Table_S8-Unnamed_112
Caption: driven genes and 69 suppressors genes, 4 were overlapped were retrieved and provided in **Supplementary Table 1**  Click here for additional data file
Genes (6): C7orf57, KIF11, RHOV, SCTR, TPSB2, VGF

Column: Data_Sheet_1.xlsx-Table_S8-Unnamed_113
Caption: driven genes and 69 suppressors genes, 4 were overlapped were retrieved and provided in **Supplementary Table 1**  Click here for additional data file
Genes (5): C1QTNF7, CST5, RND3, SRXN1, TESMIN

Column: Data_Sheet_1.xlsx-Table_S8-Unnamed_114
Caption: driven genes and 69 suppressors genes, 4 were overlapped were retrieved and provided in **Supplementary Table 1**  Click here for additional data file
Genes (6): CTSH, HTR3A, KRT81, PLPPR1, SACK1D, TCF21

Column: Data_Sheet_1.xlsx-Table_S8-Unnamed_115
Caption: driven genes and 69 suppressors genes, 4 were overlapped were retrieved and provided in **Supplementary Table 1**  Click here for additional data file
Genes (6): C4BPA, CDC6, ESCO2, NR0B2, PLK4, SLC47A1

Column: Data_Sheet_1.xlsx-Table_S8-Unnamed_116
Caption: driven genes and 69 suppressors genes, 4 were overlapped were retrieved and provided in **Supplementary Table 1**  Click here for additional data file
Genes (5): ATAD2, CCL19, COL12A1, HHLA2, NINJ2

Column: Data_Sheet_1.xlsx-Table_S8-Unnamed_117
Caption: driven genes and 69 suppressors genes, 4 were overlapped were retrieved and provided in **Supplementary Table 1**  Click here for additional data file
Genes (5): CD1B, GGTLC1, KIF14, SCN4B, SNAI2

Column: Data_Sheet_1.xlsx-Table_S8-Unnamed_118
Caption: driven genes and 69 suppressors genes, 4 were overlapped were retrieved and provided in **Supplementary Table 1**  Click here for additional data file
Genes (5): CDHR3, HOXA10, SCNN1B, SLPI, SULF1

Column: Data_Sheet_1.xlsx-Table_S8-Unnamed_121
Caption: driven genes and 69 suppressors genes, 4 were overlapped were retrieved and provided in **Supplementary Table 1**  Click here for additional data file
Genes (5): DYNLRB2, FSCN1, HLF, MAMDC2, TOP2A

Column: Data_Sheet_1.xlsx-Table_S8-Unnamed_124
Caption: driven genes and 69 suppressors genes, 4 were overlapped were retrieved and provided in **Supplementary Table 1**  Click here for additional data file
Genes (5): HLA-DRB4, NCMAP, ROPN1L, SLC16A1, STEAP1

Column: Data_Sheet_1.xlsx-Table_S8-Unnamed_126
Caption: driven genes and 69 suppressors genes, 4 were overlapped were retrieved and provided in **Supplementary Table 1**  Click here for additional data file
Genes (5): ADGRF5, CR2, GJB2, NMD3, TSPAN7

Column: Data_Sheet_1.xlsx-Table_S8-Unnamed_127
Caption: driven genes and 69 suppressors genes, 4 were overlapped were retrieved and provided in **Supplementary Table 1**  Click here for additional data file
Genes (5): POF1B, SDCBP2, SELENBP1, SFTPA1, TDRD10

Column: Data_Sheet_1.xlsx-Table_S8-Unnamed_131
Caption: driven genes and 69 suppressors genes, 4 were overlapped were retrieved and provided in **Supplementary Table 1**  Click here for additional data file
Genes (5): ACSL4, C4BPA, DCBLD2, DUOX1, TNNC1

Column: Data_Sheet_1.xlsx-Table_S8-Unnamed_133
Caption: driven genes and 69 suppressors genes, 4 were overlapped were retrieved and provided in **Supplementary Table 1**  Click here for additional data file
Genes (5): CRYM, DIAPH3, MS4A2, OGN, TWIST1

Column: Data_Sheet_1.xlsx-Table_S8-Unnamed_135
Caption: driven genes and 69 suppressors genes, 4 were overlapped were retrieved and provided in **Supplementary Table 1**  Click here for additional data file
Genes (5): AOAH, COL7A1, DMBT1, IRX5, LRRC31

Column: Data_Sheet_1.xlsx-Table_S8-Unnamed_137
Caption: driven genes and 69 suppressors genes, 4 were overlapped were retrieved and provided in **Supplementary Table 1**  Click here for additional data file
Genes (5): CHIA, CHRDL1, DNAJC10, KIF2C, LEFTY2

Column: Data_Sheet_1.xlsx-Table_S8-Unnamed_138
Caption: driven genes and 69 suppressors genes, 4 were overlapped were retrieved and provided in **Supplementary Table 1**  Click here for additional data file
Genes (5): LCN2, PRSS12, SFTPB, TDRD10, TMEM45A

Column: Data_Sheet_1.xlsx-Table_S8-Unnamed_139
Caption: driven genes and 69 suppressors genes, 4 were overlapped were retrieved and provided in **Supplementary Table 1**  Click here for additional data file
Genes (5): CFAP43, KIF14, RSPH1, SERPIND1, SLC7A5

Column: Data_Sheet_1.xlsx-Table_S8-Unnamed_140
Caption: driven genes and 69 suppressors genes, 4 were overlapped were retrieved and provided in **Supplementary Table 1**  Click here for additional data file
Genes (5): MMD, SLC46A2, SLC47A1, TMEM100, TOP2A

Column: Data_Sheet_1.xlsx-Table_S8-Unnamed_141
Caption: driven genes and 69 suppressors genes, 4 were overlapped were retrieved and provided in **Supplementary Table 1**  Click here for additional data file
Genes (5): C7, DES, HSD17B6, MPHOSPH9, PTGR1

Column: Data_Sheet_1.xlsx-Table_S8-Unnamed_142
Caption: driven genes and 69 suppressors genes, 4 were overlapped were retrieved and provided in **Supplementary Table 1**  Click here for additional data file
Genes (5): CHRNA9, FOLR1, GZMB, HOXD1, PTPN13

Column: Data_Sheet_1.xlsx-Table_S8-Unnamed_143
Caption: driven genes and 69 suppressors genes, 4 were overlapped were retrieved and provided in **Supplementary Table 1**  Click here for additional data file
Genes (5): ABCA3, ALPL, DUSP4, EEF1A2, STMN2

Column: Data_Sheet_1.xlsx-Table_S8-Unnamed_144
Caption: driven genes and 69 suppressors genes, 4 were overlapped were retrieved and provided in **Supplementary Table 1**  Click here for additional data file
Genes (5): CCNB2, MS4A8, NKX2-1, PTGDS, PTGS2

Column: Data_Sheet_1.xlsx-Table_S8-Unnamed_145
Caption: driven genes and 69 suppressors genes, 4 were overlapped were retrieved and provided in **Supplementary Table 1**  Click here for additional data file
Genes (5): CABCOCO1, DEPDC1B, KNTC1, PCSK2, SFTPD

Column: Data_Sheet_1.xlsx-Table_S9-Table_S9_The_detailed_results_of_the_drug_sensitivity_analylsis_of_the_15_FRPSGs
Caption: driven genes and 69 suppressors genes, 4 were overlapped were retrieved and provided in **Supplementary Table 1**  Click here for additional data file
Genes (11): ACSL3, CISD1, FANCD2, KRAS, PANX1, PEBP1, PGD, PHKG2, SLC3A2, TLR4, VDAC2
